Paper: PMC8240194
Source: Rummagene, which extracts columns of genes from supplementary tables. Genes are given as human symbols even where the study used another organism, and not in the table's order.

Column: 12885_2021_Article_8367.nxml--Gene
Caption: relationships of these 496 DEIGs with the prognoses of patients with ccRCC, we identified 4**3**  LASSO cox regression analysis to establish immune genes risk score modelICAM1IFNGCXCL5XCL1TGFB1PDGFRAGNAI1TNFSF11HMOX1CCL22IL4CRPEDN1AVPCSF2GALGNRH1PPY
Genes (18): AVP, CCL22, CRP, CSF2, CXCL5, EDN1, GAL, GNAI1, GNRH1, HMOX1, ICAM1, IFNG, IL4, PDGFRA, PPY, TGFB1, TNFSF11, XCL1
